Paper: PMC10252847
Gene lists read by software from the paper's tables and supplementary files (Rummagene). Names were converted to human gene symbols, whatever the organism studied; row order is not kept.

Column: diagnostics-13-01914.pdf-1-ID
Genes (6): HAVCR1, TP53, GALNT4, GRIA1, SATB2, SMCO2
